Paper: PMC9793650
Gene lists read by software from the paper's tables and supplementary files (Rummagene). Names were converted to human gene symbols, whatever the organism studied; row order is not kept.

Column: 12931_2022_2304_MOESM2_ESM.xls-Sheet0-Unnamed_4
Caption: total of 131 microRNAs, with conserved seed sequence homology between mouse and human, targeting **2**  Additional file 2: Table S1. Expression pairing between dysregulated microRNAs and mRNA targets
Genes (211): ABL1, ACTA2, ACTB, ACTR3, ACVR2A, ACVR2B, AGTR1, AKT3, ARHGAP5, ARPC1B, ARPC3, ARPC4, BATF, BCAP31, BCL2A1, BMPR2, BTK, CAMK2B, CAPN9, CAV1, CCL2, CCL20, CCR1, CCR3, CCR4, CCR5, CCR8, CD19, CD3G, CD40, CD79A, CD79B, CD80, CD86, CDKN1A, CISH, CLIP1, CSF2RA, CSF2RB, CSNK2B, CXCR1, CXCR6, DLL4, EPX, F2RL2, FAU, FCER1G, FOXP3, GATA3, GFI1, GHR, GYS2, HGF, HLA-A, HLA-DMA, HLA-DMB, HLA-DOA, HLA-DOB, HLA-DQA1, HLA-DQB1, HLA-DRA, HLA-DRB5, HMOX1, HSP90B1, ICOS, IFNG, IFNGR2, IL10, IL10RB, IL12RB1, IL12RB2, IL13, IL13RA2, IL17A, IL17RB, IL17RD, IL18, IL18RAP, IL1R2, IL20RB, IL21, IL21R, IL22RA2, IL23R, IL24, IL27RA, IL2RA, IL31RA, IL33, IL33R, IL3RA, IL4, IL5, IL6, IL7R, IL9R, INHBA, INPP5J, IRF4, ITGA1, ITGA11, ITGA2, ITGA6, ITGA7, ITGA8, ITGAX, ITGB2, ITGB8, JAK3, LTA, MAP4K1, MAPK10, MAPK13, MAPT, MMP9, MPRIP, MYC, MYL9, MYLK3, NFAT5, NFIL3, NFKB2, NFKBIB, NFKBIE, NKX2-5, NME1, NODAL, OSM, PAK3, PAK6, PDGFC, PDGFD, PDGFRA, PDIA3, PFN1, PGF, PIK3C2A, PIK3C2B, PIK3R5, PIM1, PITX2, PLCB4, PLCE1, PLCG2, PLCL2, PLD3, PMEPA1, PPP2R2B, PPP2R2C, PPP3R2, PRG2, PRKAB2, PRKCB, PRKCD, PRKCE, PRKCH, PRKCI, PRKD1, PRR5, PRR5L, PTGDR2, PTGER4, RAC2, RAP2B, RHOC, RHOG, RHOH, RHOV, RICTOR, RNASE2, RORA, RPS11, RPS12, RPS13, RPS15A, RPS27A, RPS6, RPS6KA2, RPS6KA6, RUNX3, S1PR1, SFN, SMAD6, SMAD9, SMURF2, SOCS1, SOS2, SPI1, SYK, TGFB1, TGFB2, TGFBR3, TIMD4, TNFRSF13B, TNFRSF13C, TNFRSF4, TNFSF11, TNFSF13B, TNFSF4, TSLP, TTN, TUBA1C, TUBB, TUBB1, TUBB3, TUBB6, VAV1, VCL, VDR, VEGFA, VEGFD
